Gene lists read by software from the paper's tables and supplementary files (Rummagene). Names were converted to human gene symbols, whatever the organism studied; row order is not kept.

Genes (17): AFF1, ARHGAP29, BMP2, DEFA3, F3, FST, GPR176, KLF3, LTF, MYC, PEG10, PHF23, PTTG1, SC5D, SMAD1, TOP2A, ZCCHC12
Column: DataSheet_1.docx-0-Unnamed_0
Caption: (ARHGAP29, F3, FST, PEG10, ZCCHC12, SC5D, GPR176, BMP2, KLF3, AFF1, and SMAD1) at T1 (**Supplementary Table S1**)  Click here for additional data file

Paper: PMC8490701
